Paper: PMC6889277
Source: Rummagene, which extracts columns of genes from supplementary tables. Genes are given as human symbols even where the study used another organism, and not in the table's order.

Column: 41598_2019_53560_MOESM1_ESM.docx-2-Gene_Symbol
Caption: each dataset and the meta-analysis within each population in the Manhattan plots (Supplementary Figure **S1**)  Supplementary Information
Genes (69): ABCC12, ADGRV1, AFG1L, AK8, AKNAD1, ALG5, AREG, ASB4, ATP13A5, BCAS1, BTG4, CALHM4, CAPZB, CCDC171, CCDC172, CFTR, COMMD9, CRABP1, CTAGE1, CTNND2, CYLC1, EFHC2, EXD1, FAM9B, FHL5, FOXA1, GCM2, GRIK2, HOXD1, HSD3B2, IQCF1, LRRC63, MAGEB4, MAP10, MCF2L2, MGAT4D, NAV3, OR12D3, OR1A1, OR51B5, OR5H1, OR5K1, OR5P2, PAQR9, RBM46, RNF133, RNF32, RPS6KA6, SPO11, SYCP2, SYT16, TAAR2, TAAR9, TAS2R8, TLL1, TMEM144, TMEM26, TMEM92, TPH2, TRIQK, TXNRD1, VN1R2, ZNF157, ZNF287, ZNF547, ZNF560, ZNF583, ZNF620, ZSCAN23
